Source: Rummagene, which extracts columns of genes from supplementary tables. Genes are given as human symbols even where the study used another organism, and not in the table's order.

Genes (130): ABCG2 ABHD3 ACADS ACOX1 ADH1C ADTRP AHCYL2 AKAP19 AKR1B10 APPL2 AQP8 B3GALT1 BEST4 BMP3 BRCA1 BTNL3 BTNL8 C11orf86 C1orf115 C1orf210 CA2 CA4 CASP7 CDC14A CDKN2B CEACAM1 CEACAM7 CHP2 CIMAP2 CLCA4 CLDN23 CNNM4 DAO DHRS11 DHRS9 DNAI4 EDN3 ENTPD5 ETFDH FABP1 FAM47E-STBD1 FMO4 FUCA1 GCNT2 GDPD2 GLTP GNA11 GRAMD2B GUCA2A GUCA2B HHLA2 HSD11B2 HSD17B2 IL6R ITM2C KPNA2 KRT20 LDHD LGALS4 LRRC19 LYPD8 MACIR MALL MARVELD3 MIER3 MOGAT2 MS4A12 MXI1 NAAA NCAPH NR3C2 NR5A2 OTOP2 PADI2 PBLD PDCD4 PDE6A PEX26 PHLPP2 PKIB PLAC8 PLCD1 PLCE1 PRR11 PTPRH RETSAT RMDN2 RNF152 SCIN SDCBP2 SELENOP SEMA6D SLC17A4 SLC22A5 SLC25A20 SLC25A34 SLC26A2 SLC26A3 SLC30A10 SLC36A1 SLC4A4 SLC51A SLC51B SMPDL3A SPPL2A SULT1A2 SULT1B1 TAT TDP2 TEX11 TMCC3 TMEM171 TMEM236 TMEM37 TMEM72 TMEM82 TMIGD1 TOP2A TP53INP2 TRANK1 TRPM6 TSPAN1 TSPAN7 TTC22 TUBAL3 UGP2 UGT1A10 UGT1A8 USP2 WSCD1
Column: DataSheet2.XLSX-network_input-mRNA
Caption: Click here for additional data file

Genes (931): A1CF AADACL2 AASDHPPT ABCA8 ABCB11 ABCD3 ABCE1 ABCG2 ABHD3 ABHD5 ACAA2 ACADS ACAT1 ACD ACKR2 ACLY ACO2 ACOX1 ACSF2 ACSS2 ACTR3B ACTR5 ACVRL1 ADAMDEC1 ADCY9 ADGRL3 ADH1C ADTRP AHCYL2 AKAP19 AKR1B10 AMMECR1 AMPD1 ANAPC1 ANK3 ANKRD13A ANKRD13B ANLN ANO10 ANO5 AOC1 AP3S2 APOBEC3B APOBR APPL2 AQP8 ARHGAP11A ARHGAP17 ARHGAP39 ARHGAP44 ARHGEF18 ARL14 ARL6IP6 ARRDC4 ASAP3 ASPM ATAD2 ATAD5 ATP13A3 ATP1B3 ATP6V0D2 ATP8B1 AUNIP AURKA B3GALT1 B3GALT4 B3GALT5 B3GNT8 B4GALNT2 BARD1 BCAR3 BCAS1 BCLAF1 BCS1L BEST2 BEST4 BLM BLOC1S3 BLTP3A BMP2 BMP3 BMP5 BOP1 BRAT1 BRCA1 BRIP1 BSG BTBD3 BTNL3 BTNL8 BUB1 BUB1B BUD13 C11orf86 C1orf115 C1orf210 C2CD2L C4orf46 C5orf34 CA1 CA12 CA2 CA4 CA7 CAB39 CACFD1 CAD CALCOCO2 CAMK2N1 CAPN2 CAPN5 CASP5 CASP7 CBLN2 CBX1 CCAR1 CCDC138 CCDC152 CCDC158 CCDC18 CCDC43 CCDC47 CCDC68 CCDC86 CCL15 CCL23 CCL28 CCNA2 CCNE2 CCNYL1 CD160 CD163L1 CD177 CDC14A CDC23 CDC25A CDC27 CDC50B CDC7 CDCA5 CDHR5 CDK1 CDK2 CDK5RAP1 CDKL1 CDKN2B CDV3 CEACAM1 CEACAM7 CEBPZ CENPA CENPE CENPF CENPI CENPL CENPO CEP55 CEP78 CEP83 CES2 CES3 CGN CHAD CHEK1 CHORDC1 CHP1 CHP2 CIMAP2 CIP2A CIPC CITED2 CKAP2 CKAP2L CKAP5 CLCA4 CLCN2 CLDN23 CLDN7 CLEC3B CLEC9A CLIC5 CLMN CLSPN CLTC CMBL CMSS1 CNNM2 CNNM4 CNTFR CNTN4 COA7 COIL COXFA4L3 CPEB3 CPM CPNE5 CPNE8 CPSF2 CPSF6 CPT1A CPT2 CRACD CROT CSE1L CSTF3 CTSS CWH43 CYB561A3 DAO DARS1 DARS2 DBF4 DCAF7 DCLRE1A DCP1A DDIAS DDX1 DDX10 DDX18 DDX21 DDX46 DDX51 DDX52 DENND1C DENR DEPDC1 DEPDC1B DGKZ DHDDS DHODH DHRS11 DHRS7C DHRS9 DHX15 DHX34 DHX9 DIAPH3 DISP2 DLGAP5 DMRTA1 DNA2 DNAAF5 DNAI4 DNAJC28 DNAJC7 DNASE1L3 DNMT3B DSC2 DSCC1 DTL DYRK2 E2F1 E2F4 E2F7 E2F8 ECT2 EDN3 EEF2KMT EFTUD2 EIF3B EIF3J EIF4E3 EME1 EMP1 ENDOD1 ENHO ENPP6 ENTPD5 EPB41L3 EPB41L4B ERCC6L ERLN ETFDH ETHE1 EXO1 F2RL1 FABP1 FAM111B FAM135B FAM161A FAM47E-STBD1 FANCD2 FANCI FANCM FBLIM1 FBXO45 FBXO5 FGL2 FIGNL1 FIRRM FLVCR2 FMO4 FMO5 FSIP2 FUCA1 FXYD3 G3BP1 GALNT12 GART GBA1 GCNT2 GCNT3 GDPD2 GDPD3 GEMIN5 GEN1 GFRA2 GGT6 GINS3 GIT1 GLP2R GLTP GMEB2 GMPS GNA11 GNA13 GNG12 GNG7 GNL3 GOSR1 GPA33 GPD1L GPR15 GPR15LG GPR37L1 GPT GRAMD2B GSTCD GTF2H3 GTF3C4 GTPBP3 GTPBP4 GTSE1 GUCA2A GUCA2B HADHA HADHB HAPLN1 HAT1 HAUS2 HAUS3 HAUS6 HECTD3 HELLS HGH1 HHLA2 HIGD1A HJURP HMGCS2 HMGXB4 HMMR HMOX1 HNRNPA2B1 HNRNPA3 HNRNPK HNRNPL HNRNPR HNRNPU HOMER1 HOOK1 HPGD HPGDS HRCT1 HROB HSD11B2 HSD17B11 HSD17B2 HSF1 HSPD1 HTR4 IFT56 IGSF3 IGSF9 IL10RB IL6R IMPDH1 INTS2 IPO11 IPO7 IQCN IQGAP2 ISX ITGA8 ITM2C JCHAIN JMJD4 JOSD1 KAT2A KAT2B KAT7 KCNE2 KHDRBS2 KIAA0513 KIF11 KIF14 KIF15 KIF18A KIF18B KIF20A KIF20B KIF23 KIF2A KIF2C KIF4A KLB KLF4 KNL1 KNSTRN KNTC1 KPNA2 KPNB1 KRT20 LAMA1 LANCL3 LARP4 LBR LDHD LGALS3 LGALS4 LGALS9C LGR4 LIMA1 LIN9 LITAF LMNB1 LPCAT3 LRPPRC LRRC1 LRRC14 LRRC19 LRRC58 LRRC66 LRRC75A LRRC8B LRRFIP2 LRRN2 LSM12 LTV1 LYAR LYPD8 MACIR MAD2L1 MAGI3 MALL MAOA MAP6D1 MARCKS MARVELD3 MASTL MCM10 MCM4 MCM6 MDC1 MELK MEN1 MEP1A METTL2A MFSD11 MGAT4A MGLL MICAL2 MIER1 MIER3 MIS18BP1 MKI67 MMP28 MMS22L MOB3B MOGAT2 MPC1 MPHOSPH9 MPND MRE11 MRPL19 MRPL3 MS4A12 MSH2 MSH6 MT1F MT1G MT1M MT1X MTBP MTFR2 MTIF2 MTM1 MTNAP1 MTREX MUSK MXD1 MXI1 MYBL2 MYC MYH15 MYO1A MYO1D MYORG MYPN MYZAP NAA15 NAA25 NAA50 NAAA NAT10 NAT2 NBPF1 NCAPD2 NCAPD3 NCAPG NCAPG2 NCAPH NCOA4 NDC1 NEDD1 NEIL3 NEK2 NEK4 NELFCD NEMP1 NEURL1B NFS1 NHERF1 NHSL1 NIFK NIPAL1 NLE1 NLN NOC3L NOL10 NOL11 NOLC1 NOP14 NOP58 NPRL3 NPY2R NR3C2 NR5A2 NSUN5 NUCLEOLIN NUDT21 NUF2 NUFIP2 NUP107 NUP153 NUP160 NUP205 NUP43 NUP98 NUSAP1 NXPE4 OGFOD1 OPN3 ORC6 OTOP2 OTOP3 P2RX4 P2RY1 PACSIN2 PADI2 PAFAH2 PAG1 PAICS PALB2 PAPSS2 PAQR5 PAQR8 PARG PARM1 PARPBP PBLD PCSK5 PDCD4 PDCD6IP PDE6A PDE8A PDE9A PDS5A PEX11A PEX26 PGCKA1 PGM1 PHF6 PHLPP2 PIGW PIGZ PINK1 PIP5K1B PKIB PLAAT2 PLAC8 PLCD1 PLCD3 PLCE1 PLCL2 PLEKHA7 PLK4 PLPP1 PLS1 PLXNA2 PMS1 PNO1 PNPT1 POLA1 POLD2 POLD4 POLQ POLR1B POLR1G POLR2D PPAT PPM1A PPP1R14D PPP2R3A PRC1 PRDX6 PRIM1 PRKACB PRKCD PRKG2 PRMT3 PRPF19 PRPF40A PRR11 PRR5L PSMD11 PSMD12 PSME3 PSME4 PTBP1 PTBP3 PTGDR2 PTGER4 PTK2B PTPN11 PTPN21 PTPRH PUS1 PUS7L PXMP2 PYCR3 QTRT2 R3HDM1 RAB27A RACGAP1 RAD18 RAD23B RAD54L RAVER2 RBKS RBL1 RBM12 RBM47 RBMX RDH5 RECQL4 RETSAT RFC3 RFC4 RFC5 RFWD3 RHBDL2 RHOU RILP RIMKLA RIOK3 RIOX1 RIOX2 RIPK3 RMDN2 RNASEL RNF152 RNF185 RPAP3 RPE RPS6KB1 RPUSD1 RRM1 RRM2 RRP1B RRP9 RRS1 RUMY1 RUMY4 RUNDC3B RUVBL1 SACK1H SASS6 SCAMP2 SCARA5 SCGN SCIN SCNN1B SCP2 SCRIB SDCBP2 SECTM1 SELENOI SELENOP SEMA6A SEMA6D SENP1 SERBP1 SESN2 SET SETD6 SFPQ SGK1 SGK2 SGO1 SGO2 SH2D7 SH3BGRL2 SHCBP1 SIAE SKA2 SKP2 SLC16A9 SLC17A1 SLC17A4 SLC1A1 SLC20A1 SLC22A23 SLC22A5 SLC25A20 SLC25A23 SLC25A34 SLC25A39 SLC26A2 SLC26A3 SLC29A2 SLC2A13 SLC30A10 SLC30A4 SLC30A6 SLC33A2 SLC35D1 SLC35G1 SLC36A1 SLC3A2 SLC41A2 SLC44A4 SLC46A3 SLC4A4 SLC51A SLC51B SLC9A1 SLC9A2 SLC9A3 SLCO2A1 SLCO4C1 SLF1 SMC2 SMC4 SMC6 SMG8 SMIM14 SMPD1 SMPD4 SMPDL3A SMYD5 SOWAHB SPAG5 SPC25 SPDL1 SPECC1L SPIB SPINDOC SPMIP4 SPPL2A SQOR SRFBP1 SRI SRPK1 SRSF1 SRSF10 SRSF2 SSB SSRP1 SSX2IP ST6GALNAC6 STARD7 STIL STIM1 STK26 STPG1 STX12 STYK1 SUCLG2 SUGCT SULT1A1 SULT1A2 SULT1B1 SUPT16H SUV39H2 SUZ12 SYNCRIP SYNPO TAF1B TAT TAX1BP3 TBC1D24 TBC1D31 TCERG1 TCP1 TDP2 TEDC2 TEF TELO2 TESK2 TEX11 TFAM TFAP4 THRB TICRR TIMELESS TIPIN TJP3 TLCD1 TLCD2 TLCD4 TLK2 TLR3 TMCC3 TMEM100 TMEM127 TMEM131 TMEM170A TMEM171 TMEM220 TMEM236 TMEM253 TMEM37 TMEM45B TMEM59 TMEM72 TMEM82 TMEM97 TMIGD1 TMPO TMPRSS2 TMT1A TNFRSF13B TNFRSF17 TNFSF10 TNPO1 TOMM34 TOMM70 TOP1MT TOP2A TOPBP1 TP53I3 TP53INP2 TPX2 TRA2B TRANK1 TRHDE TRIM36 TRIM37 TRIP13 TRMT61A TRPM6 TRPV3 TSPAN1 TSPAN7 TST TTC22 TTC27 TTF2 TTI1 TTK TTLL6 TUBAL3 TUBGCP4 TUT1 U2SURP UGDH UGP2 UGT1A10 UGT1A8 UGT2A3 UGT2B15 UGT2B17 UMPS UNC5C USP1 USP2 UTP15 UTP18 UTP20 UTP6 VAC14 VDR VILL VIPR1 VSIG2 VSIR VSTM2A VWA5A WASL WDCP WDHD1 WDR12 WDR3 WDR43 WDR74 WDR75 WSCD1 XDH XPO1 XPOT XRCC2 XRCC5 ZBTB7B ZBTB7C ZC3H15 ZC3H3 ZER1 ZFP41 ZFTRAF1 ZFYVE28 ZG16 ZNF367 ZNF575 ZNF696 ZNF777 ZNHIT2 ZSWIM6 ZW10 ZWILCH ZWINT ZZEF1
Column: DataSheet3.CSV--mRNAs
Caption: Click here for additional data file

Paper: PMC8581609
